Gene lists read by software from the paper's tables and supplementary files (Rummagene). Names were converted to human gene symbols, whatever the organism studied; row order is not kept.

Genes (12): FADS2 SCN1A GABRA2 BMAL1 SEC16A GAP43 CAMTA1 RBFOX1 PTPRK MAGI2 INHBA CD248
Column: BRB3-14-e70018-s001.docx-4-Associated_gene

Paper: PMC11427789
